Paper: PMC10870444
Source: Rummagene, which extracts columns of genes from supplementary tables. Genes are given as human symbols even where the study used another organism, and not in the table's order.

Column: 13195_2024_1398_MOESM2_ESM.xlsx-S4_lm_ADPRS_SNPvsRNFL_Left_eye-Reported_nearest_gene; 13195_2024_1398_MOESM2_ESM.xlsx-S5_lmADPRS_SNPvsRNFL_Right_eye-Reported_nearest_gene; 13195_2024_1398_MOESM2_ESM.xlsx-S6_lm_ADPRS_SNPvsGCIPL_Left_ey-Reported_nearest_gene; 13195_2024_1398_MOESM2_ESM.xlsx-S7_lm_ADPRS_SNPvsGCIPL_Right_e-Reported_nearest_gene
Genes (76): PLEKHA1, TREM2, EPDR1, SORT1, MS4A4A, CTSH, TSPOAP1, WNT3, PLCG2, TSPAN14, SLC2A4RG, IDUA, TNIP1, TREML2, APH1B, ICA1, TMEM106B, SIGLEC11, RASGEF1C, SPPL2A, GRN, DOC2A, COX7C, ADAM17, UMAD1, ADAMTS1, JAZF1, CTSB, BLNK, INPP5D, EED, BIN1, CR1, MINDY2, HS3ST5, LILRB2, WDR81, SPI1, SLC24A4, HLA-DQA1, ACE, CASS4, PTK2B, ABCA7, MME, RBCK1, ABCA1, TPCN1, ANK3, SEC61G, USP6NL, IL34, SHARPIN, CD2AP, SNX1, BCKDK, SORL1, PRKD3, NCK2, KLF16, UNC5CL, SCIMP, PRDM7, EPHA1, FERMT2, CLU, MYO15A, ABI3, RHOH, FOXF1, MAF, WDR12, ANKH, CLNK, APP, SPDYE3
